Paper: PMC8948274
Gene lists read by software from the paper's tables and supplementary files (Rummagene). Names were converted to human gene symbols, whatever the organism studied; row order is not kept.

Column: 41398_2022_1883_MOESM1_ESM.docx-2-Analyte_1
Caption: determined exclusion from study participation for n = 1001 participants, Fig. 1a and Table **S1**  Supplemental Material
Genes (8): CCL2, IL2, IL3, IL4, IL5, IL6, IL7, VEGFA
